Source: Rummagene, which extracts columns of genes from supplementary tables. Genes are given as human symbols even where the study used another organism, and not in the table's order.

Genes (7): C2, C3, C4A, C5, C6, C7, C9
Column: 11671_2025_Article_4372.nxml-Table_2-Samples

Genes (5): ACKR2, CENPX, DIO2, MAB21L3, UBA7
Column: 11671_2025_Article_4372.nxml-Table_3-Samples; 11671_2025_Article_4372.nxml-Table_5-Composite; 11671_2025_4372_MOESM1_ESM.docx-0-Sample

Paper: PMC12535956
